Paper: PMC12233147
Gene lists read by software from the paper's tables and supplementary files (Rummagene). Names were converted to human gene symbols, whatever the organism studied; row order is not kept.

Column: v1.xml-Table_1-Gene
Genes (8): CACNA1C, CNNM4, FAM20A, GPR68, ITGB6, ORAI1, SLC24A4, STIM1
